Paper: PMC3477149
Source: Rummagene, which extracts columns of genes from supplementary tables. Genes are given as human symbols even where the study used another organism, and not in the table's order.

Column: pone.0045488.s005.xlsx-table_S1-Unnamed_7
Caption: We collected 32 available pairs of gametologs in the human or primate genome (**Table S1**)  Accession number of nucleotide sequences used in this study. (XLSX)  Click here for additional data file
Genes (12): ATRX, KDM5C, KDM5D, RBMX, RBMY1A1, RPS4X, RPS4Y1, SOX3, SRY, TSPYL2, UBA1, XKRX
